Source: Rummagene, which extracts columns of genes from supplementary tables. Genes are given as human symbols even where the study used another organism, and not in the table's order.

Genes (14): COL3A1, MMP3, FN1, GAPDH, ACTA2, COL1A1, CNN1, MMP2, TIMP3, DCN, MMP1, TGFB2, TAGLN, LTBP1
Column: 40001_2024_Article_1843.nxml-Table_1-Gene

Paper: PMC11036678
